Gene lists read by software from the paper's tables and supplementary files (Rummagene). Names were converted to human gene symbols, whatever the organism studied; row order is not kept.

Genes (7): F7 F2 F9 ATP5PF F8 F5 F3
Column: healthcare-13-01705.nxml-Table_2-Interviewees

Paper: PMC12294613
